Gene lists read by software from the paper's tables and supplementary files (Rummagene). Names were converted to human gene symbols, whatever the organism studied; row order is not kept.

Genes (13): DYNC1H1, DYNLT1, DYNC2H1, DYNC1LI1, DYNLRB2, DYNC1I1, DYNLL1, DYNLT3, DYNC1I2, DYNLRB1, DYNC1LI2, DYNLL2, DYNC2LI1
Column: 200508078.nxml--Unnamed_4
Caption: **Table I**  Nomenclature of the mammalian cytoplasmic dynein subunitsDYNC1H1DYNC1I1DYNC1I2DYNC1LI1DYNC1LI2DYNLT1DYNLT3DYNLRB1DYNLRB2DYNLL1DYNLL2DYNC2H1DYNC2LI1

Paper: PMC2171247
